Paper: PMC5497215
Source: Rummagene, which extracts columns of genes from supplementary tables. Genes are given as human symbols even where the study used another organism, and not in the table's order.

Column: v1.xml-Table_1-Gene
Genes (27): MARVELD2, TMIE, SLC26A4, SIX1, TMPRSS3, EPS8, MYO15A, ILDR1, PTPRQ, WHRN, TMC1, OTOF, TRIOBP, POU3F4, CIB2, USH1G, ESPN, LRTOMT, POU4F3, CDH23, PJVK, PCDH15, MYO7A, MYO6, GIPC3, USH2A, TECTA
